Source: Rummagene, which extracts columns of genes from supplementary tables. Genes are given as human symbols even where the study used another organism, and not in the table's order.

Genes (15): PTEN, PDCD4, TP53, SUFU, SFRP1, KLF4, FAS, SMAD4, IRF2, NF1, APC, HPSE, ARHGAP10, RECK, CHD5
Column: ijmcm-13-417.nxml-Table_1-Target_genes

Genes (20): KIFC1, AKT2, KDM2A, MMP14, KDM5B, HDAC2, KPNA2, EIF4A1, E2F3, CEMIP, DIXDC1, SOX9, SOX5, MAPK4, PAK4, TRIM24, STRA6, LGMN, MUC13, SRF
Column: ijmcm-13-417.nxml-Table_2-Target_genes

Paper: PMC11786126
